Paper: PMC8016415
Source: Rummagene, which extracts columns of genes from supplementary tables. Genes are given as human symbols even where the study used another organism, and not in the table's order.

Column: v1.xml-Table_1-Cluster_0; v1.xml-Table_1-Unnamed_1
Genes (12): CSN3, AZGP1, CSN1S1, MUC1, LYZ, CA6, SPP1, CST3, LALBA, CSN2, CHRDL2, CEL
